Paper: PMC4742860
Gene lists read by software from the paper's tables and supplementary files (Rummagene). Names were converted to human gene symbols, whatever the organism studied; row order is not kept.

Column: ncomms10572.nxml--Gene
Caption: CK, and 16 associated with LDH. Of those, four were associated with both enzymes (**Table 1**)  Summary of single marker associations for CK (N=63,159) and LDH (N=98,585) in IcelandCSF1CFHSTAB1HLA-DQB1NINJ1CPN1LDHAANO5—CD163L1CD163CKMLILRB5
Genes (12): ANO5, CD163, CD163L1, CFH, CKM, CPN1, CSF1, HLA-DQB1, LDHA, LILRB5, NINJ1, STAB1
